Paper: PMC12383487
Source: Rummagene, which extracts columns of genes from supplementary tables. Genes are given as human symbols even where the study used another organism, and not in the table's order.

Column: biomedicines-13-01922.nxml-Table_1-Gene
Genes (6): ADAMTS18, EGFL6, LAMB4, MLH1, NAV3, SLIT1
